Paper: PMC4470139
Source: Rummagene, which extracts columns of genes from supplementary tables. Genes are given as human symbols even where the study used another organism, and not in the table's order.

Column: jcm-04-00460.nxml--Gene
Caption: unclear as the genes that are independent predictors of poor outcome differ between studies. (**Table 3**)  Other gene mutations in AMLASXL1BCORDNMT3AIDH11% pediatricIDH21%–2% pediatricMLL/KMT2ANRASKRAS9% pediatricPHF6RUNX1TET21.5%–4% pediatricTP53WT1
Genes (12): TP53 KRAS IDH1 ASXL1 IDH2 PHF6 BCOR DNMT3A WT1 RUNX1 TET2 NRAS
